Gene lists read by software from the paper's tables and supplementary files (Rummagene). Names were converted to human gene symbols, whatever the organism studied; row order is not kept.

Genes (191): DAB2IP SORT1 SQSTM1 G0S2 CDKN1A PPP2R5B IFNGR1 MLLT11 ANKH PPP3R1 ETF1 BIK CRADD DEDD2 SHISA5 NUPR1 ISG20 IER3 PPP2R1B TGFB2 TSPO CASP1 RNASEL APAF1 SPTAN1 BCL10 RHOT2 BBC3 CASP8 BAK1 AIFM3 BMP2 PHLDA3 PEA15 BTG2 TP53BP2 JUN DDIT3 MOAP1 BGN DCN DNM1L ERBB3 HMGB2 LEF1 GPX3 SLC20A1 SC5D BOK LGALS3 EBP TIMP1 MADD STK4 BIRC3 CTNNB1 MMP2 USP28 POLB XIAP CCNA1 EREG IFITM3 ENO2 WEE1 ADD1 PMAIP1 AEN DNAJC3 ATF3 AIFM1 IGFBP6 PLAT DIABLO GPX1 GNA15 SAT1 RHOB IRF1 DAP CASP6 CCND2 CASP4 VDAC2 DFFA MCL1 BID CCND1 SOD2 BCL2L2 EGR3 ATF4 LMNA BNIP3L SKIL PDGFRB TNFRSF1A ROCK1 BRCA2 GCH1 FDXR ANXA1 BCL2L11 DYRK2 NEDD9 RIPK3 SMAD7 EMP1 PSEN2 RETSAT IGF2R CFLAR GADD45A SIVA1 HSPB1 INHBA TXNIP TAP1 BAX PRF1 DAPK3 TIMP2 TNF CASP7 CREBBP PPP2R5C PLPPR4 HMOX1 BRCA1 GADD45B ATM E2F2 PPP1R13B P2RX7 CTH STK3 KRT8 TOP2A BCL2L1 BCL2L10 FAS FEZ1 RARA ERBB2 LUM CAV1 MGMT TIMP3 PYCARD TNFRSF12A KRT18 GSTM1 GPX4 IFI16 TNFSF10 CASP3 GUCY2D CASP2 TNFRSF21 SNW1 NFATC4 CDIP1 RELA DNAJA1 CASP9 TMEM109 PTK2 PAK1 WWOX TNFRSF1B FASLG NEFH DAP3 CDKN1B CYLD AVPR1A BTG3 SATB1 LGALS9 CDC25B DDIT4 EP300 TGFBR3 PLCB2 APP CDK2 BMF PDCD4 CLU BCAP31 DPYD
Column: DataSheet_1.xlsx-Sheet1-Apoptosis_Gene_List
Caption: from the TCGA database. Marker gene lists of respective PCD are provided in the **Supplementary Excel File**  Click here for additional data file

Genes (32): ITPK1 RIPK1 TRPM7 CASP8 CASP6 CAV1 FAS PYGL FASLG BIRC3 MLKL BOK TLR3 YBX3 MUTYH FADD PPIF TNF NLRP6 ZBP1 RNF31 SPATA2 RIPK3 CASP2 MAP3K7 DNM1L CFLAR IPMK TP53 BIRC2 CYLD ADPRS
Column: DataSheet_1.xlsx-Sheet1-Necroptosis_Gene_List
Caption: from the TCGA database. Marker gene lists of respective PCD are provided in the **Supplementary Excel File**  Click here for additional data file

Genes (36): PLCG1 SCAF11 DHX9 GZMB ELANE NLRP1 PRKACA GSDMA GZMA CASP1 NLRP9 NLRP2 TIRAP CASP5 GSDMB NOD2 CASP6 NOD1 CASP4 IL1B PYCARD NLRP6 NLRP3 AIM2 ZBP1 CASP3 NLRC4 TREM2 NAIP GSDME TNF GSDMC CASP8 APIP GSDMD IL18
Column: DataSheet_1.xlsx-Sheet1-Pyroptosis_Gene_List
Caption: from the TCGA database. Marker gene lists of respective PCD are provided in the **Supplementary Excel File**  Click here for additional data file

Genes (74): SLC40A1 MAP1LC3A GCH1 AKR1C2 FTL HMGCR ATG7 NOX4 MT1G SLC7A11 VDAC3 AIFM2 GCLM ACSL4 HMOX1 MAP1LC3C PRNP HSPA5 CP HSPB1 NOX1 TF SLC39A14 STEAP3 FTH1 GLS2 ACSL6 NFE2L2 NCOA4 ACSL5 ATG5 FDFT1 POR CS CDKN1A ALOX15 EMC2 SAT2 ATP5MC3 SLC38A1 GSS SLC11A2 AKR1C3 SLC3A2 LPCAT3 CYBB CBS SAT1 PCBP2 IREB2 CTH FANCD2 COQ2 CISD1 SLC1A5 GPX4 DPP4 VDAC2 TXNRD1 MAP1LC3B GCLC CHMP6 PCBP1 ACSL1 TFRC BACH1 CHMP5 CARS1 ACSL3 RPL8 TP53 PHKG2 SLC39A8 AKR1C1
Column: DataSheet_1.xlsx-Sheet1-Ferroptosis_Gene_List
Caption: from the TCGA database. Marker gene lists of respective PCD are provided in the **Supplementary Excel File**  Click here for additional data file

Genes (8): RIPK3 FADD MEFV AIM2 RIPK1 CASP8 ZBP1 CASP1
Column: DataSheet_1.xlsx-Sheet1-PANoptosis_Gene_List
Caption: from the TCGA database. Marker gene lists of respective PCD are provided in the **Supplementary Excel File**  Click here for additional data file

Genes (221): FOXO1 NKX2-3 PRKCD GNAI3 GOPC HSPA5 WDFY3 ATG3 RAB5A RGS19 ATG4B DNAJB1 RACK1 FADD CANX TP63 PEX3 BID MAP1LC3B IFNG CCL2 GRID2 TUSC1 WDR45 CAMKK2 NFKB1 GRID1 CFLAR MYC CD46 PEX14 WIPI2 BAX NBR1 IKBKB CASP1 CDKN2A MAPK8 PRKAR1A PTEN ATG4D CDKN1A ATG2A PRKCQ GABARAPL2 CASP4 TNFSF10 ST13 EEF2 NCKAP1 ATG12 ATG9B PRKAB1 DDIT3 EDEM1 NRG3 FOXO3 HDAC1 ATG16L1 BAK1 CTSL ULK3 VAMP3 HSP90AB1 SERPINA1 HIF1A HSPB8 RAB11A ULK1 AMBRA1 UVRAG ATG4A IRGM SPHK1 SH3GLB1 NAMPT BCL2 RELA MAPK3 TM9SF1 IL24 RAB7A ITGB1 RPS6KB1 ATG14 GABARAP RAB1A PIK3R4 IKBKE CALCOCO2 CDKN1B KIF5B EEF2K PINK1 ARSB SIRT1 SIRT2 EIF2AK2 KLHL24 SPNS1 CX3CL1 BAG1 EGFR PEA15 TSC1 MAPK9 MBTPS2 ATG16L2 RAB33B ERBB2 ATF4 MLST8 EIF4G1 TP53INP2 CAPN1 RHEB CASP8 ARNT WDR45B PTK6 HSPA8 FOS SQSTM1 ATIC CXCR4 TMEM74 PIK3C3 ITGB4 ATG4C CTSD FKBP1B GABARAPL1 ATG2B SESN2 RB1CC1 RAC1 ERN1 ITGA3 DIRAS3 ATG9A DNAJB9 TP53 VEGFA ITPR1 P4HB NPC1 CTSB MTMR14 STK11 DAPK2 PRKN PPP1R15A TBK1 ATG5 MAP1LC3A MAP1LC3C CAPN10 RPTOR BIRC6 GAPDH NAF1 MAPK1 ATG101 BNIP3L DAPK1 PARP1 ARSA ATF6 BNIP3 TP73 ITGA6 CHMP4B APOL1 ZFYVE1 PELP1 SUPT20H BNIP1 ERO1A NFE2L2 DLC1 NRG2 RUBCN CASP3 CAPN2 LAMP1 FAS NLRC4 DRAM1 BECN1 EIF2AK3 GAA CCR2 ATG13 MAPK8IP1 ATG7 NRG1 EIF4EBP1 MAP2K7 WIPI1 CHMP2B USP10 CLN3 CAPNS1 BAG3 LAMP2 RAB24 HDAC6 VMP1 RAF1 RB1 MTOR EIF2S1 ATG10 FKBP1A BIRC5 BCL2L1 SAR1A ULK2 VAMP7 HGS TSC2
Column: DataSheet_1.xlsx-Sheet1-Autophagy_Gene_List
Caption: from the TCGA database. Marker gene lists of respective PCD are provided in the **Supplementary Excel File**  Click here for additional data file

Paper: PMC9005769
